Paper: PMC7015721
Source: Rummagene, which extracts columns of genes from supplementary tables. Genes are given as human symbols even where the study used another organism, and not in the table's order.

Column: WJG-26-550.nxml--Mutated_gene_deficiency
Genes (9): NR1H4, ABCG5, ABCC2, MYO5B, ABCB11, UGT1A1, ATP8B1, TJP2, ABCB4
